Paper: PMC9678413
Gene lists read by software from the paper's tables and supplementary files (Rummagene). Names were converted to human gene symbols, whatever the organism studied; row order is not kept.

Column: ajpheart.00312.2022.nxml--Upstream_Regulator
Caption: upstream regulator analysis for this group of overlapping differentially expressed transcripts is presented in **Table 1**  Upstream regulator analysis of the differentially expressed overlapping genes: effects of doxorubicin pretreatment on the transcriptional responses to TGF-β1 in Smad3-deficient endothelial cellsIL6IL1 (group)IFNGCCR2IL1ARELATGFB1IL1BTNFSTAT1
Genes (9): IFNG CCR2 RELA STAT1 IL1A IL1B TGFB1 IL6 TNF
